Paper: PMC11409972
Gene lists read by software from the paper's tables and supplementary files (Rummagene). Names were converted to human gene symbols, whatever the organism studied; row order is not kept.

Column: sciadv.adp0719_sm.pdf-0-Gene
Genes (17): ACSBG1, ACSBG2, ACSF2, ACSF3, ACSL1, ACSL3, ACSL4, ACSL5, ACSL6, ACSM1, ACSM2A, ACSM3, ACSM4, ACSM5, ACSS1, ACSS2, ACSS3

Column: sciadv.adp0719_sm.pdf-3-Unnamed_0
Genes (5): ATP1A1, CXCL1, CXCL5, GADD45B, MMP3
